Paper: PMC9009599
Gene lists read by software from the paper's tables and supplementary files (Rummagene). Names were converted to human gene symbols, whatever the organism studied; row order is not kept.

Column: pone.0266805.s002.docx-0-Gene1
Caption: for the association between NMNAT1 and EIF5A (P>0.05), other pairs were statistically significant (P<0.05) (**S2 Table**)  The Spearman correlation test among 9 genes from GSE66229.(DOCX)  Click here for additional data file
Genes (8): E2F8 EIF5A KIF11 NMNAT1 NOTCH3 PSMA5 TOR2A TPMT

Column: pone.0266805.s002.docx-0-Gene2
Genes (8): E2F8 EIF5A KIF11 NOTCH3 PSMA5 TNFRSF11A TOR2A TPMT
